Paper: PMC11735098
Gene lists read by software from the paper's tables and supplementary files (Rummagene). Names were converted to human gene symbols, whatever the organism studied; row order is not kept.

Column: jci-135-180679-s012.pdf-0-Name
Genes (12): KLRG1 PECAM1 CD200 FOXP3 CCR8 CD44 CD4 ITGAV BATF SELP PTPRC GRN

Column: jci-135-180679-s013.xlsx-Supplementary_Table_1-Supplementary_Table_1_The_antibody_information
Genes (13): CCR8 PECAM1 CD200 CD4 PTPRC SELP BATF GRN CD44 FOXP3 KLRG1 ICOS ITGAV

Column: jci-135-180679-s015.xlsx-Figure_5C-The_relative_expression_level
Genes (6): CCL2 CCL1 CCL4 CCL8 CCL22 CCL17

Column: jci-135-180679-s015.xlsx-Figure_S5C-The_relative_mRNA_expression_level
Genes (5): CD200 OGN SOX9 RUNX3 ALPL
